Paper: PMC11894129
Gene lists read by software from the paper's tables and supplementary files (Rummagene). Names were converted to human gene symbols, whatever the organism studied; row order is not kept.

Column: 41598_2025_93062_MOESM4_ESM.pdf-0-TBC1D30
Genes (22): AKNAD1 AUNIP BCAT1 C3orf52 CDCA2 CLSPN DEPDC1 E2F2 EGLN3 GAS2L3 MCM10 NEIL3 NR0B1 PFKFB4 RAD54L RUMY1 SGO1 TICRR TRIP13 TTK XRCC2 ZC2HC1A
